Paper: PMC3591270
Source: Rummagene, which extracts columns of genes from supplementary tables. Genes are given as human symbols even where the study used another organism, and not in the table's order.

Column: pcbi.1002936.s008.xlsx-Sheet1-Log2_ratios_of_RNA-seq_and_qPCR_data_relative_to_the_zero_hour_control
Caption: Pearson coefficient for all 19 genes = 0.741 (see Figure 2, Figure S2 and **Table S2**)  RNA-seq and qPCR log2 ratios relative to the time zero controls for all 19 genes. See Materials and Methods for details.(XLSX)  Click here for additional data file
Genes (19): KLF4, HOXD10, SALL1, GLI3, HMGA2, EGR1, FOS, MECOM, SALL3, JUND, SHH, PRRX1, TNN, HIF3A, LMO1, NR4A2, ATF3, SALL4, CDH6
